Paper: PMC6122744
Source: Rummagene, which extracts columns of genes from supplementary tables. Genes are given as human symbols even where the study used another organism, and not in the table's order.

Column: 13073_2018_Article_575.nxml--Gene_symbol
Caption: Fig. 2 and the annotation of the top 20 DVPs is summarised in Table **3**  Top 20 differentially variable positions between RA-affected and non-RA twins. Probe names are shown, along with t-statistic p value, Bartlett’s test for differential variability, which group was hypervariable, and probe annotationINPP5DC2orf42ARL6IP5SFRS16TMEM156MAP3K4PIP5K1CNRXN1BICC1TP53EPXSNORD114-7LRRFIP2NUDCD3
Genes (13): ARL6IP5, BICC1, C2orf42, CLASRP, EPX, INPP5D, LRRFIP2, MAP3K4, NRXN1, NUDCD3, PIP5K1C, TMEM156, TP53
